Paper: PMC7642148
Source: Rummagene, which extracts columns of genes from supplementary tables. Genes are given as human symbols even where the study used another organism, and not in the table's order.

Column: v1.xml-Table_3-Biomarker
Genes (18): CCL3, KITLG, TNFRSF11B, IL6, TNFSF10, CDCP1, CCL23, IL18, CCL7, CSF1, MMP10, CX3CL1, CD274, TSLP, FGF23, CASP8, SLAMF1, LIF
